Paper: PMC6567673
Gene lists read by software from the paper's tables and supplementary files (Rummagene). Names were converted to human gene symbols, whatever the organism studied; row order is not kept.

Column: 13046_2019_Article_1248.nxml--Unnamed_4
Caption: polymorphic in EVs and exposed BRCA1-KO fibroblasts but not in control BRCA1-KO fibroblasts (Table **2**)  Comparison of identified RNA variants based on loci polymorphismGene IDCDC7MIR3916;VN1R5DENND4BDIS3L2EIF2AK2EIF4E2DLG1LINC00886ABHD18TECSPINK5VDAC1ZSCAN12P1IQCELOC100133091GS1-124 K5.11ASAP1MASTLINPP5ANRP1TCP11L1LOC100506314TSPAN8RAB5BTCP11L2JAG2LOC145694NUP93RAPGEFL1SLC6A16;CD37RTN2
Genes (23): ABHD18, ASAP1, CDC7, DENND4B, DIS3L2, DLG1, EIF2AK2, EIF4E2, INPP5A, IQCE, JAG2, MASTL, NRP1, NUP93, RAB5B, RAPGEFL1, RTN2, SPINK5, TCP11L1, TCP11L2, TEC, TSPAN8, VDAC1
